Gene lists read by software from the paper's tables and supplementary files (Rummagene). Names were converted to human gene symbols, whatever the organism studied; row order is not kept.

Genes (190): ADAM10, ADAM17, AKT1, AKT1S1, AKT2, AKT3, AMER1, APC, APH1A, APH1B, ARRDC1, ATM, AXIN1, AXIN2, CCN3, CHD4, CHD8, CHEK2, CIRSR, CNTN1, CNTN6, CREBBP, CTBP1, CTBP2, CTNNB1, CUL1, CUL3, DEPDC5, DEPTOR, DKK1, DKK2, DKK3, DKK4, DLK1, DLL1, DLL3, DLL4, DNER, DTX1, DTX2, DTX3, DTX3L, DTX4, DVL1, DVL2, DVL3, EGFL7, EIF4EBP1, EP300, FBXW7, FHL1, FRAT1, FRAT2, FZD1, FZD10, FZD2, FZD3, FZD4, FZD5, FZD6, FZD7, FZD8, FZD9, GSK3B, HDAC1, HDAC2, HES1, HES2, HES3, HES4, HES5, HEY1, HEY2, HEYL, INPP4B, ITCH, JAG1, JAG2, KAT2B, KDM5A, KEAP1, LEF1, LFNG, LGR4, LGR5, LRP5, LRP6, LZTR1, MAML1, MAML2, MAML3, MAPKAP1, MAX, MDM2, MDM4, MFAP2, MFAP5, MFNG, MGA, MLST8, MLX, MLXIP, MLXIPL, MNT, MTOR, MXD1, MXD3, MXD4, MXI1, MYC, MYCL, MYCN, NCOR1, NCOR2, NCSTN, NDP, NFE2L2, NOTCH1, NOTCH2, NOTCH3, NOTCH4, NPRL2, NPRL3, NRARP, NUMB, NUMBL, PDK1, PIK3CA, PIK3CB, PIK3R1, PIK3R2, PIK3R3, PORCN, PPP2R1A, PSEN1, PSEN2, PSENEN, PTEN, RBPJ, RBPJL, RBX1, RFNG, RHEB, RICTOR, RNF43, RPS6, RPS6KA3, RPS6KB1, RPTOR, RSPO1, SAP30, SFRP1, SFRP2, SFRP4, SFRP5, SKP1, SNW1, SOST, SPEN, STK11, TCF7, TCF7L1, TCF7L2, THBS2, TLE1, TLE2, TLE3, TLE4, TP53, TSC1, TSC2, WIF1, WNT1, WNT10A, WNT10B, WNT11, WNT16, WNT2, WNT3A, WNT4, WNT5A, WNT5B, WNT6, WNT7A, WNT7B, WNT8A, WNT8B, WNT9A, WNT9B, ZNRF3
Column: 10585_2021_10140_MOESM8_ESM.xlsx-Sheet1-Gene
Caption: Expression profiles of 190 genes across MYC, Notch, Nrf2, PI3K, Wnt and p53 pathways obtained from Cell Model Passports portal. Supplementary file8 (XLSX 20 kb)

Genes (256): ABHD12B, ABR, ADGRB2, AGBL1, AGRP, AHCY, AMELX, ANKRD18A, ANKRD36C, ANO8, ARAP1, ARRDC5, ATP6V1H, ATP9B, B4GALNT4, BCL2L1, BMAL2, BRD10, BRWD1, BUB1B, C9, C9orf43, CASP10, CASP6, CD109, CD14, CDK14, CELSR3, CFAP52, CHD1L, CLCC1, CLRN2, CLTC, CMBL, CNST, COBL, COL14A1, COL3A1, COL7A1, COMMD4, CPSF6, CPT1C, CREB3L4, CRTC2, CSDE1, CSPG4, CYLD, DCAF15, DCTN1, DNAH1, DNAH10, DNAJC5, DOCK3, DSE, DYNC1LI2, DYNC2H1, DYTN, EIF2B3, ELAPOR1, ELN, ERAP2, ERN2, EXPH5, FAM199X, FANCL, FASTK, FCHSD1, FGFR1, FIBP, FKBP6, FLNA, FLNC, FOXA3, FRY, FZD2, GAB1, GALNT18, GJB7, GK2, GK5, GNPTAB, GOLGA4, GOT2, GPR101, GPR158, GPR52, GPR63, GPRIN2, GRB14, GTF3C5, H2AC15, HCN1, HECW2, HERC1, HM13, HNRNPU, HSPA12A, HUWE1, IFIH1, IL18BP, INPP5E, IRF9, ITGA10, ITIH6, JMY, KAT6B, KCNH4, KCNJ1, KCTD4, KIAA1549, KIF17, KPNA6, KRT79, KRTAP5-4, LAMA1, LAMB1, LAMB2, LAMB4, LANCL1, LGALS9, LHFPL3, LIFR, LMNB1, LRRIQ3, LRRN2, LTV1, LYSET, MACF1, MACO1, MAML1, MAN2A1, MAP3K15, MAP4K4, MASP2, MCM2, METTL13, METTL3, MID1, MRTFB, MSRA, MT-ND1, MUTYH, MYOF, NCAPD3, NCK1, NCOA3, NCOA4, NECTIN1, NETO1, NPFFR2, NUDT17, NUP155, NUP210, OPN1SW, OR52M1, OR5B2, OR5T3, OSBPL6, OSTM1, PAX9, PCDHA11, PCDHB1, PDE4DIP, PIEZO1, PIGB, PIGW, PKHD1, PKHD1L1, PLD5, PLEC, PLEKHG4, PLOD3, PNMA2, POLQ, PPP1R13L, PPWD1, PRKCZ, PRPF3, PTEN, PTH2, PTPRD, PTPRT, PXDN, RBMS1, REV3L, RGS3, RGS7, RNF213, RTKN, RTTN, SEMA5B, SETBP1, SETX, SFSWAP, SGCZ, SLC16A9, SLC22A12, SLC9A3, SMAP1, SMARCE1, SMPD4, SMURF1, SNAI1, SNX13, SOX4, SPART, SPATA2, STIM2, STK10, STPG1, SYNPO2, TAF1L, TBC1D19, TCTN3, THAP8, THSD7B, TLR4, TLR8, TMEM131, TMEM176A, TMTC1, TNXB, TP53, TREML4, TRIM42, TRIOBP, TRPV6, TTC3, TTLL7, TTN, TYW2, UBA2, UBE4B, UFSP2, USP6NL, USP8, VIRMA, VOPP1, VPS18, WDFY4, WSB1, YARS2, ZFP41, ZFP69B, ZIC4, ZNF215, ZNF292, ZNF43, ZNF585B, ZNF598, ZNF611, ZNF629, ZNF703, ZNF836, ZPBP, ZSCAN12
Column: 10585_2021_10140_MOESM7_ESM.xlsx-BT549-Gene
Caption: Mutational profiles of TNBC cell lines obtained from Dependency Map portal. Supplementary file7 (XLSX 123 kb)

Genes (272): ABCA7, ABCA9, ABCC9, ACR, ACSF2, ADGRF4, AGAP6, AGO2, AHDC1, AIFM3, AKAP8L, ALCAM, ANAPC5, ANKRD12, ANKRD13B, AP3D1, APCS, ARAP3, ARHGAP21, ARL16, ATAD2, ATP10A, BCHE, BRWD3, C12orf42, C1QTNF9, C4orf36, CACNA1B, CACNA1C, CACNA1I, CATSPERB, CC2D2A, CCDC136, CCDC137, CCDC18, CD101, CELSR1, CEP126, CEP290, CHID1, CHST6, CLDN8, CLIP3, CNTN6, COL6A3, CPT1B, CRACDL, CRYBG1, CSPP1, CSTF2T, CUBN, DCC, DDC, DNAJC13, DNHD1, DYNC2I1, EDEM1, EIF2AK3, EIF3C, EIF3M, EIF5, ENPEP, EPPK1, ERCC8, ESPN, ESX1, EXOC2, EXOC5, FASTKD3, FBLN5, FBXO38, FBXO39, FBXO40, FBXW9, FCSK, FGFR2, FHOD3, FOXP4, FRA10AC1, FURIN, G3BP2, GABRP, GET4, GGA3, GJA8, GLI4, GOLGA8B, GORASP2, GRIN2A, GSN, GTF3C3, GTF3C6, HDAC4, HECTD4, HM13, HOOK2, HOOK3, KCNJ15, KCNN3, KIF18A, KLHL28, KRT33A, KRT76, KRT83, LAMA4, LIG3, LIN7A, LOXL2, LPP, LRRC10, LRRC55, LRRIQ1, LRSAM1, MAP3K2, MBD5, MCF2L, MEF2A, MEGF8, MFN2, MLH1, MLKL, MMP1, MSI1, MUC16, MUC5B, MYH1, MYO18B, NALCN, NBPF14, NET1, NLRC5, NLRP1, NLRP14, NOP9, NOS1AP, NOTCH2, NRCAM, NT5DC4, NUP98, OCLN, OPHN1, OR10A5, OR2M7, OR4C6, OR8H3, OR8I2, OSBPL11, PALD1, PAPPA2, PCDH19, PCDHA11, PCDHGC4, PCNX1, PCNX4, PDIA2, PDZD7, PGAP6, PHKB, PICK1, PIGN, PIGR, PIK3R2, PKHD1L1, PLAG1, PLCB2, PLCE1, PLEKHG2, PLSCR4, PLXNA4, PML, PPA1, PPAN, PPP1R3A, PRDM15, PRKAA1, PRPS1L1, PSPC1, PTPN6, PTPRC, PTPRM, PUS7, QARS1, QSER1, RAC2, RADX, RANBP17, RAPH1, RASAL2, RCE1, RGMA, RIPPLY3, RRP8, RUSF1, RYR3, S100A14, SACK1C, SAMD9, SCN3A, SECISBP2L, SEMA3C, SEMA4G, SERPINE2, SETD1B, SKIC8, SLC25A33, SLC35E3, SLC35F1, SLC5A5, SLC8A2, SLIT2, SMARCA4, SMC2, SOX13, SPAST, SPTBN2, SRSF1, ST6GAL2, STPG1, STRN4, SUN1, SYNE1, TASOR2, TERF1, TET1, THEMIS2, THOP1, TLE6, TLR5, TMEM123, TMEM131, TMEM39A, TNFRSF25, TOP3A, TP53, TREML1, TREML4, TRIM9, TRIQK, TSN, TTF1, TUBB2A, UGT2B11, ULK3, UNC13C, UTS2R, VAV3, VPS16, VPS51, WBP4, WDR24, WDR38, ZBTB2, ZBTB3, ZBTB41, ZMYM6, ZMYND11, ZNF124, ZNF18, ZNF22, ZNF229, ZNF280B, ZNF423, ZNF438, ZNF516, ZNF519, ZNF610, ZNF704, ZNF737, ZNF75A, ZNF865, ZP2, ZSCAN22
Column: 10585_2021_10140_MOESM7_ESM.xlsx-HCC1143-Gene
Caption: Mutational profiles of TNBC cell lines obtained from Dependency Map portal. Supplementary file7 (XLSX 123 kb)

Genes (549): ABCA3, ABCA4, ABCA5, ABLIM2, ABR, ACAN, ACO1, ADAM29, ADAM8, ADAMTS12, ADAMTS19, ADAMTSL4, ADGRA2, ADGRB3, ADGRF1, ADGRF5, ADGRG2, ADGRG6, AHNAK, AICDA, AKAP8L, ALAS2, ALG10, ALMS1, ALPK2, ANK2, ANKRD34A, ANKS3, ANO2, APOE, AQP2, AR, ARFGEF1, ARHGAP35, ASPM, ASTL, ATAD3B, ATM, ATP11A, ATP13A1, ATP2C1, AVPR1A, AVPR2, BACH2, BAIAP2L2, BEND7, BOD1L1, BPIFB4, BRAF, BRWD1, BTN1A1, C10orf88, C19orf38, C20orf141, C6orf118, C6orf15, CACNA2D3, CAMSAP3, CAMTA1, CAND2, CAPN11, CAPN13, CASP6, CCDC15, CCDC154, CCDC158, CCDC17, CCDC82, CD79A, CDC25A, CDC42BPA, CDH18, CDH2, CDHR1, CEP170, CFLAR, CGREF1, CHD5, CIDEA, CLCN1, CLDN6, CLIC2, CLPTM1, CLTCL1, CMTR2, CMYA5, CNGA1, CNIH4, CNTN4, COG5, COL4A2, COL4A3, COL6A1, COL7A1, COMMD8, CPAP, CPE, CPT1B, CRB1, CREB3, CREBZF, CRHBP, CRISPLD1, CRTC3, CSGALNACT1, CSMD1, CTHRC1, CTNNA2, CTNND1, CWC22, CWF19L2, CXCR5, DAB2, DACH2, DAND5, DBX2, DCHS1, DCP1B, DDX3X, DDX60, DENND10, DENND1B, DIO2, DIP2A, DLX2, DNAAF3, DNAH1, DNAH14, DNAI1, DOCK8, DPEP3, DPP9, DPY19L4, DRC4, DROSHA, DYM, DYNC1I1, DYRK2, ECD, EFCC1, EIF2B4, EIF3D, EIF4G2, EIF4G3, ELMO1, ENTPD7, EPHA3, EPHA6, EPHB4, EPS15L1, ERMAP, ERMP1, EXT2, FAM13A, FAM151B, FAM171A1, FANCC, FANK1, FASTKD1, FAT3, FBXO44, FCGBP, FCGR2B, FCHO1, FER1L6, FERD3L, FEZ2, FGD3, FGFBP3, FHIP1A, FILIP1, FSTL3, FSTL5, FZD6, GAK, GALNT11, GCFC2, GLYATL3, GLYR1, GPATCH11, GPRASP1, GPX6, GRM3, GTF2B, GTF2IRD1, GTF3C1, GYPB, H2BC10, HAUS3, HAVCR2, HEATR1, HELZ, HERC1, HEYL, HKDC1, HLA-F, HMG20B, HNRNPL, HOOK2, HOXD13, IBTK, IDUA, IL33R, INSYN2B, IRS4, ITGA2B, ITGAL, ITGAM, ITIH5, ITPR3, JAKMIP2, JCHAIN, KALRN, KARS1, KCNG3, KCNH1, KIAA0825, KIAA1328, KIAA1549L, KIF13B, KIF14, KIF15, KIF16B, KIF25, KLHDC7B, KLHL14, KLHL25, KLHL34, KLHL5, KLK9, KMT2A, KRABD5, KRAS, KRIT1, KRT16, KRTAP24-1, KSR2, LAMA3, LAMA4, LAMB1, LBR, LGSN, LMTK2, LONP1, LRCH3, LRIG2, LRP1B, LRP5, LRRK2, LRRTM1, LUM, LURAP1L, LUZP4, LZTS2, MAGEB3, MAGI1, MAMDC4, MAP3K19, MAP3K9, MAP7D3, MAP9, MAPK4, MAST4, MBNL2, MEGF9, METTL23, MFHAS1, MGAT5, MIOX, MKI67, MLIP, MMP1, MMP25, MMS19, MMUT, MOGAT1, MORC3, MRPL23, MS4A3, MSH3, MSR1, MST1R, MT-ATP8, MT-CO1, MT-ND4, MT-ND5, MT-ND6, MTBP, MTREX, MUC16, MUC19, MYCL, MYH7, MYO15A, MYO18B, MYO1G, MYOM2, MZT2A, N4BP2L2, NBEA, NBEAL2, NCAPD3, NCEH1, NCKAP5, NDUFV2, NEB, NEDD4L, NELFA, NF1, NF2, NHERF4, NLRP11, NLRP9, NOTCH3, NOTCH4, NOX3, NPDC1, NR0B1, NR1D2, NRXN2, NUP210L, NYX, ODAM, ODF2L, OLFML3, OPRPN, OR10J5, OR13D1, OR1E2, OR2H1, OR2L5, OR2M2, OR2T4, OR2Y1, OR2Z1, OR4D5, OR51D1, OR52H1, OR56A4, OR5F1, OR5H6, OR5J2, OR6P1, P2RY8, PACS2, PADI2, PAK1IP1, PANX1, PARP8, PBRM1, PCDH15, PCDHB5, PCDHGA4, PCSK7, PDE4C, PDGFRA, PDS5A, PER1, PHF10, PIEZO1, PIEZO2, PIGO, PIK3R6, PIR, PKDREJ, PLA2R1, PLCH1, PLK3, PLXNA4, PNPLA8, PNRC1, PON2, PPAN-P2RY11, PRB4, PRG2, PRKCQ, PRKDC, PRR23C, PSAT1, PSD2, PSMC3, PTBP1, PTH2R, PTPRN2, QRFPR, RANBP2, RBL1, REST, REXO4, RFC1, RFX2, RGR, RGS5, RHCE, RHOBTB1, RIN1, RNF19A, ROBO1, RORB, RPP40, RPS6KL1, RPSA2, RTN4, RTP1, RTTN, RUFY1, RXFP1, SACK1E, SACS, SAMD9L, SAYSD1, SBF1, SBNO2, SCAPER, SCGB2A2, SCN2A, SCN3A, SEC16A, SEC31A, SEL1L2, SEMA6D, SENP5, SEPTIN7, SHANK1, SIRPA, SLC11A1, SLC12A9, SLC17A5, SLC18A2, SLC22A9, SLC24A2, SLC27A1, SLC27A6, SLC2A9, SLC6A18, SLC6A4, SLC7A8, SLC9A3, SLC9A6, SLITRK1, SLITRK5, SMARCAD1, SMC2, SMG1, SMTNL1, SNAP47, SNRPB, SNRPC, SNX13, SNX31, SORL1, SOX17, SP4, SPACA3, SPATA18, SPATA2, SPATA31D1, SPATA31G1, SPEG, SRRM2, SRRM3, SSC5D, STC2, STK36, STK38, STT3A, SYNE2, TAF1, TARS3, TBC1D30, TBL3, TCF25, TCFL5, TEKT5, TENM3, TIE1, TJP1, TKTL1, TLN1, TM9SF1, TMED3, TMEM135, TMEM178A, TMEM87A, TMPRSS13, TMPRSS15, TMUB1, TNFRSF1B, TNFRSF21, TNK2, TP53, TPR, TPSG1, TREML1, TRHDE, TRIM41, TRIM7, TRIO, TRMT10A, TSHZ3, TSPO2, TTC23, TTLL3, TTLL9, TTN, TUBB8, TYK2, UBFD1, UFSP2, ULK2, UNC13A, UQCRC1, USH2A, USP5, VCX2, WAS, WDR49, WDR81, WDR97, WFIKKN2, WHR1, WNK1, WNK2, WNT3A, XIAP, ZBTB1, ZBTB49, ZBTB6, ZBTB9, ZCCHC7, ZFAND6, ZFYVE16, ZIM3, ZNF169, ZNF239, ZNF251, ZNF282, ZNF318, ZNF335, ZNF423, ZNF438, ZNF493, ZNF695, ZNF703, ZNF750, ZNF845, ZNF98, ZNF99, ZRANB3
Column: 10585_2021_10140_MOESM7_ESM.xlsx-MDAMB231-Gene
Caption: Mutational profiles of TNBC cell lines obtained from Dependency Map portal. Supplementary file7 (XLSX 123 kb)

Genes (445): A2M, AAGAB, ABCA3, ABCA5, ABCG5, ABI3BP, ABL1, ACP3, ACTR3B, ADAM32, ADAMTS12, ADAMTS20, ADCK5, ADGRL3, ADGRV1, AGPAT4, AGTR2, AHDC1, AHNAK, AKAP12, AKAP3, ALDH1B1, ALX1, AMER3, AMFR, ANK2, ANKRD26, ANO8, ARHGAP28, ARHGEF11, ARID1B, ARMC2, ART4, ASPH, ASXL2, ASZ1, ATP10B, ATP8B4, AXDND1, BAZ2B, BBS12, BHMT, BIRC6, BPIFB2, BPIFB3, BRAF, BRCA1, BRCC3, BRF1, BRPF1, BRWD1, BSN, BSPRY, BTK, BZW2, C10orf88, C8B, CALHM5, CATSPERG, CBL, CCDC154, CDC14A, CDH22, CDH24, CDH5, CDHR3, CDK5RAP2, CDKL3, CELSR2, CENPE, CENPT, CEP112, CEP295, CEP350, CGB7, CHL1, CHTF18, CLCF1, CLHC1, CLUH, CNBD2, COL15A1, COL4A1, COL5A1, COLGALT1, COPS2, CP, CPNE6, CRB1, CSF1R, CSMD1, CSNK2A2, CTNNA3, CUL1, CXorf58, CYB5R1, DBN1, DCAF5, DCHS1, DCTN1, DDHD1, DDX3X, DENND4A, DENND5B, DGKZ, DHRS2, DHX57, DIDO1, DMRT3, DNA2, DNAH1, DNAH11, DNAH3, DNAH5, DNAH7, DNAJB14, DNAJC4, DOCK11, DOCK5, DOCK6, DOK4, DPP3, DPPA4, DUOX1, EDA2R, EDEM3, EIF3B, EIF3C, EIF4G1, ELAPOR2, ELOVL4, ELP1, EML6, EPG5, EPHA3, EPPIN-WFDC6, ERC1, ERLIN2, EXD2, EXOSC10, EZH2, FAM110B, FAM13C, FAM162A, FAM184A, FANCI, FAT1, FAT2, FAT3, FBN2, FBXO24, FLG, FLNA, FRMPD1, FSBP, FUZ, FZD9, GABRP, GABRQ, GALNT10, GAS2, GATA4, GEM, GIMAP2, GIMAP8, GJA1, GJD2, GLDN, GMPR2, GNL2, GORAB, GPD1L, GPR143, GPR19, GPRASP1, GRIN2C, HACD1, HAUS1, HCFC1, HDGFL1, HDHD3, HECA, HEPH, HERC1, HGD, HMCN1, HNRNPH3, HNRNPK, HNRNPUL1, HRH3, HSPG2, IFT122, IGSF1, IGSF5, IGSF9B, INPP5J, INTS5, IQSEC2, ITGA6, ITIH5, JCHAIN, KANK2, KANK4, KCNA6, KCNQ5, KDM6A, KIF15, KIF16B, KIF20B, KRT16, LEF1, LIMK1, LPAR3, LRBA, LRRC10, LRRC45, LRRIQ3, LTV1, LYST, MAGEC1, MAP3K4, MAP4K3, MAPK4, MARS1, MCM6, MDP1, MEGF6, MEI1, MGAT5, MIS18BP1, MLH3, MRC2, MROH6, MRPS16, MS4A14, MT-CO2, MT-ND6, MTF1, MTFR1, MTX3, MUC21, MUC5B, MYH8, NAALAD2, NAF1, NAV2, NCOA2, NCS1, NEB, NECTIN4, NELL1, NHSL3, NID1, NKRF, NLRP10, NLRP5, NOMO2, NOTCH2, NR1I3, NT5C1A, NUP133, NUP188, OAS2, OBSCN, OCA2, ODAD2, OR10A2, OR10X1, OR13J1, OR14C36, OR2C3, OR4D10, OR6M1, OR9G1, PAFAH1B2, PALM3, PC, PCDHA3, PCDHB16, PCID2, PDGFC, PDXDC1, PDZD4, PEG10, PGP, PHF20, PIEZO1, PIGB, PIH1D1, PIK3C2B, PIK3CG, PINK1, PIP4P1, PIP5K1B, PKHD1, PKHD1L1, PKP2, PLAAT2, PLCB2, PNN, POLE, POLR3E, POM121, PPFIA2, PPIL4, PPM1B, PPP1R9A, PRAMEF4, PRKAG2, PRKDC, PROM2, PRR11, PRSS23, PSD, PTK2B, PTPN9, PTPRO, PYHIN1, RAB8A, RBPMS2, RCC2, RDH10, REEP2, RGS8, RHOC, RMI2, RNF128, RNF213, RNF216, RP1L1, RPL26L1, RYR2, SAGE1, SAP18, SCG3, SCN11A, SCRN3, SEC23IP, SEMA4F, SEMA6D, SEPTIN2, SHC2, SI, SIPA1, SLC16A11, SLC38A12, SLC4A11, SLC7A11, SLC9A1, SLCO1C1, SLCO5A1, SMAP2, SND1, SNN, SOAT1, SOD1, SOX7, SPATA31G1, SPATA7, SPTBN2, SRGAP3, SRMS, SSTR5, SSX1, STAT4, STAT6, STIM2, STK17A, SULF1, SULT1C2, SV2C, SVIP, SYDE1, SYMPK, SYNE3, SYNPR, TAF13, TANC1, TAS2R5, TAS2R8, TBC1D1, TBC1D19, TBC1D8, TBX22, TCERG1, TECPR1, TIGD3, TINF2, TIPE3, TLX3, TM9SF1, TMEFF2, TMEM132D, TMEM164, TMEM185A, TMEM200A, TMEM59L, TMPRSS2, TONSL, TOP3A, TP53, TPH1, TRAPPC14, TRAPPC5, TRIM4, TRMT10C, TRPS1, TSHZ2, TTC13, TTLL5, TTN, TWIST1, TXNIP, TYK2, UBE2D1, UBOX5, UGT2A3, ULBP3, UNC5C, UNC5D, URB1, USE1, USF3, UVSSA, VGF, VSIG10L, WNK3, XKR6, XRCC3, YWHAZ, ZBTB38, ZDHHC15, ZFAND1, ZFHX4, ZNF2, ZNF280C, ZNF385B, ZNF404, ZNF416, ZNF649, ZNF8, ZNF813, ZNF814, ZNF862, ZNF91
Column: 10585_2021_10140_MOESM7_ESM.xlsx-MDAMB436-Gene
Caption: Mutational profiles of TNBC cell lines obtained from Dependency Map portal. Supplementary file7 (XLSX 123 kb)

Genes (542): A2M, AASS, ABCA1, ABCC10, ABCC11, ABCC9, ABCF2, ABCG1, ABLIM2, ACCS, ACTC1, ACTG1, ADAM21, ADAMTS8, ADGRA2, ADGRL3, AFM, AKAP8L, ALG5, ALKBH1, ALMS1, ALPG, ANGPT4, ANOS1, APOB, ARCN1, ARFGEF3, ARHGAP22, ARHGAP35, ARHGEF5, ARID1B, ARID3A, ARID5B, ARMC8, ASCC2, ASCC3, ASGR2, ATAD5, ATF1, ATP11A, ATP11C, ATP13A5, ATR, ATXN1, ATXN3, BAAT, BAIAP2L2, BAK1, BCOR, BDNF, BLM, BLTP3B, BMP2K, BMP6, BRCA2, BRD4, BRWD1, C2CD2L, C7, C8B, C8orf76, C9orf57, CACNA1D, CACTIN, CALML4, CAMK4, CAMKK1, CAMSAP2, CAPN14, CARS1, CASQ2, CBX4, CCDC160, CCDC8, CD1B, CD22, CD93, CDC27, CDCA2, CDCA4, CDH16, CDH5, CDKL2, CEBPB, CENPF, CEP126, CEP192, CEP76, CERS1, CFH, CHIC2, CHST3, CIP2A, CIZ1, CLASP1, CLDN8, CLEC3B, CLK1, CLPB, CLUL1, CMYA5, CNOT1, CNOT3, CNTRL, COL25A1, COL28A1, COL6A6, COL8A1, COMP, COPA, CORO1A, COX10, CPT1B, CRY2, CSF1, CSMD2, CSNK1G1, CSTPP1, CTR9, CTSZ, CUL4A, CYFIP2, CYP2A7, CYP4A11, CYP4F12, DCTN1, DDR2, DEPTOR, DHX30, DIP2C, DMRT2, DNAAF1, DNAH2, DNAI3, DNTTIP2, DOLK, DSCAML1, DVL1, DZANK1, EFCAB12, EFEMP2, EGR1, EHHADH, ELN, ENPP1, ENPP3, EOGT, EPB41L3, EPN1, EPS8, EPS8L3, ERBB2, ERG, ERMP1, ESF1, ETHE1, EXOSC10, F2R, F2RL3, F8, FADS6, FANCA, FARP2, FASTKD3, FAT4, FBH1, FBXL5, FBXW4, FBXW5, FCER2, FCHO1, FCSK, FDPS, FEZ1, FIRRM, FLG, FSCB, FUT6, FYCO1, GAD1, GALNT5, GALNT6, GARIN3, GC, GEM, GFM1, GJA10, GLG1, GPATCH8, GPN2, GPR17, GPR37L1, GPRC5C, GRAMD2A, GRIN2B, GRK1, GTF3C5, GTPBP3, H3C12, H3C4, HAL, HDAC7, HHLA2, HIF3A, HMGCS1, HMOX2, HNRNPM, HOMER3, HOXC9, HSD17B11, HSD17B3, ICA1L, IFIT5, IGFLR1, IGSF8, IKBKE, IL10RB, IL12RB2, INCENP, INSRR, IPO4, IQCJ-SCHIP1, IRF2BP2, IRX3, ITFG1, ITGAE, ITIH5, ITPR3, IVL, JCHAIN, KCND2, KCNH4, KCNH6, KDM4B, KIAA0825, KIF26A, KIF26B, KIF7, KLHL20, KLHL22, KLHL34, KLK15, KMT2A, KMT2C, KPRP, KRT31, KRT40, KRT77, KRT83, KRTAP10-10, KRTAP4-9, KTN1, KXD1, LAMA2, LAMC1, LBP, LETMD1, LILRA5, LILRB1, LMNB2, LONRF2, LRIG1, LRRTM4, LTBP1, LTF, MAGEA6, MAGEB1, MAGI1, MANEA, MAP3K13, MAP3K5, MAP4K3, MARCKS, MARK3, MATK, MAVS, MCM8, MCPH1, ME1, MEAK7, MELK, MICA, MICAL1, MIX23, MLKL, MMADHC, MMP15, MMP21, MOCS3, MPEG1, MPV17, MRGPRX4, MRNIP, MUC16, MUC3A, MUC4, MUC6, MUS81, MYEF2, MYH8, MYLIP, MYNN, MYO1E, MYRIP, NABP1, NAGLU, NAIP, NBEAL1, NCKAP1L, NDST1, NEDD9, NEGR1, NETO1, NEUROD6, NEUROG1, NFRKB, NHS, NKAPL, NKX6-3, NLRP7, NOL8, NOTCH1, NRCAM, NRDC, NSL1, NT5E, NTRK3, NUBP2, NUP160, NUP85, NUP88, NVL, OBSCN, OMG, OR11H6, OR13A1, OR13C2, OR13C8, OR1J2, OR1Q1, OR2W3, OR2Z1, OR3A3, OR4K2, OR5D14, OR7G1, ORM1, OSER1, PABIR1, PABPC4, PAX6, PAX8, PCDHB2, PCDHB3, PCNX2, PCNX4, PEX39, PHLDB3, PHRF1, PIKFYVE, PIP4K2A, PKHD1L1, PLAAT5, PLAG1, PLAT, PLTP, POU5F1B, PPP1R15B, PPP2R2D, PRKG2, PRKRIP1, PRPF31, PRRC2A, PTEN, PTGIS, PXK, RABL2B, RAET1L, RAI2, RALY, RANBP9, RASGEF1B, RBM15, RBM44, REG3A, RELN, REV1, RGPD1, RGS19, RHAG, RHO, RNF13, RNF130, RNF181, RNF39, RPH3AL, RPL28, RPLP1, RPS17, RREB1, RUSC2, RXRG, RYR3, SALL2, SANBR, SCAF4, SDC4, SEC14L3, SEMA6D, SENP6, SERINC2, SERPIND1, SESN2, SETD1A, SGMS1, SH3PXD2B, SIK2, SIN3B, SIPA1L2, SIX5, SLC12A9, SLC15A2, SLC16A14, SLC20A1, SLC30A2, SLC36A3, SLC37A1, SLC52A2, SLC6A17, SLF1, SLX4, SMC4, SMG6, SMPDL3A, SMTNL1, SNAP91, SNX18, SORCS2, SPARC, SPATA16, SPATA20, SPATA31H1, SPDYE1, SPTA1, SREBF1, STAT2, SULT1C2, TAS2R30, TBC1D16, TBX22, TCEA2, TECPR2, TENM2, TGFBR3, THAP8, THBS1, THUMPD1, TIMM23, TLR1, TLR2, TMC2, TMEM161A, TMEM178A, TMEM212, TMEM35A, TMEM87B, TMEM8B, TMPRSS11F, TNFRSF19, TNNI2, TOLLIP, TP53, TPTE2, TRAFD1, TREM2, TRIB2, TRIM48, TRIM6-TRIM34, TRIM7, TRIP6, TRPM3, TSEN54, TSHZ1, TSKS, TSLIG3C, TTC21A, TTN, UBD, UBN2, UIMC1, UNC5C, URB1, USF3, USP24, UTP15, UTP6, UTRN, VIL1, VMA21, VPS13C, VWA5B2, WDFY1, WDFY4, WDR83, WDR87, WNK1, WNT16, XAGE3, XIRP2, XRCC5, YBX1, YTHDC2, YY2, ZBTB22, ZC3H7A, ZDBF2, ZDHHC11, ZDHHC14, ZDHHC23, ZFPM2, ZFYVE9, ZNF107, ZNF12, ZNF14, ZNF142, ZNF155, ZNF280A, ZNF367, ZNF407, ZNF445, ZNF446, ZNF470, ZNF471, ZNF528, ZNF579, ZNF598, ZNF606, ZNF638, ZNF785, ZNF83, ZNRF3, ZZEF1
Column: 10585_2021_10140_MOESM7_ESM.xlsx-MDAMB468-Gene
Caption: Mutational profiles of TNBC cell lines obtained from Dependency Map portal. Supplementary file7 (XLSX 123 kb)

Paper: PMC8971193
